Paper: PMC8942574
Source: Rummagene, which extracts columns of genes from supplementary tables. Genes are given as human symbols even where the study used another organism, and not in the table's order.

Column: mmc2.docx-0-Country
Caption: Multimedia component 2
Genes (5): C4B CD44 FN1 INSR UCK2
